Paper: PMC9733105
Source: Rummagene, which extracts columns of genes from supplementary tables. Genes are given as human symbols even where the study used another organism, and not in the table's order.

Column: 12964_2022_1003_MOESM6_ESM.xlsx-HT29_clones_Proteome_Profiler-Unnamed_10; 12964_2022_1003_MOESM6_ESM.xlsx-Macrophages_Proteome_Profiler-Unnamed_10; 12964_2022_1003_MOESM6_ESM.xlsx-HMEC-1_Proteome_Profiler-Unnamed_10
Genes (10): C4A, C5, C9, SUPT20H, PLAC8, C6, C7, C12orf57, C3, BBS9

Column: 12964_2022_1003_MOESM6_ESM.xlsx-HT29_clones_Proteome_Profiler-Unnamed_11; 12964_2022_1003_MOESM6_ESM.xlsx-Macrophages_Proteome_Profiler-Unnamed_11; 12964_2022_1003_MOESM6_ESM.xlsx-HMEC-1_Proteome_Profiler-Unnamed_11
Genes (5): IL4, IL5, IL6, IL2, IL10
